Paper: PMC11964897
Gene lists read by software from the paper's tables and supplementary files (Rummagene). Names were converted to human gene symbols, whatever the organism studied; row order is not kept.

Column: supplementary_materials_wraf036.docx-0-Gene
Genes (14): AFG2A, AKAP3, AKAP4, BRDT, GAPDH, ODF1, ODF2, ROPN1, ROPN1L, SOX9, SPATA19, TCP11, TDRD7, TNP1
